Paper: PMC5889907
Source: Rummagene, which extracts columns of genes from supplementary tables. Genes are given as human symbols even where the study used another organism, and not in the table's order.

Column: OMCL2018-5828120.nxml--Gene
Caption: as an internal reference. The primer sequences used for PCR amplification are summarized in **Table 1**  RT-PCR primer sequencesTGF-βCTGFPAI-1FNmtDNAND-1MCP-1IL-6TNF-αIL-1βGAPDH
Genes (7): GAPDH, IL6, FN1, CCL2, CCN2, SERPINE1, IL1B
